Paper: PMC7554175
Source: Rummagene, which extracts columns of genes from supplementary tables. Genes are given as human symbols even where the study used another organism, and not in the table's order.

Column: v1.xml-Table_1-Target
Genes (6): AHR, IL13, TNFRSF4, IL22, PDE4A, TSLP
